Paper: PMC10825025
Gene lists read by software from the paper's tables and supplementary files (Rummagene). Names were converted to human gene symbols, whatever the organism studied; row order is not kept.

Column: fnins-17-1308368.nxml-Table_1-Target_gene
Genes (10): NLGN2, NLGN1, SLC32A1, GAPDH, SLC17A7, GRIN2B, DLG4, SLC17A6, GAD2, GRIN2A
